Source: Rummagene, which extracts columns of genes from supplementary tables. Genes are given as human symbols even where the study used another organism, and not in the table's order.

Genes (6): CD82, CRYBG1, DENND2B, MMP11, SDCBP, ST7
Column: 978-3-319-67217-5_Chapter_9.nxml--Unnamed_0
Caption: of MERS news in a two-phase process. We first read titles and descriptions of **1**  Ten subtopics regarding the MERS outbreak in South Korea in 2015. The total number of news items is 961ST1ST2ST3ST4ST5ST6ST7ST8ST9ST10

Paper: PMC7121259
